Paper: PMC11239676
Source: Rummagene, which extracts columns of genes from supplementary tables. Genes are given as human symbols even where the study used another organism, and not in the table's order.

Column: 41467_2024_49871_MOESM2_ESM.pdf-15-CRC_Gene
Genes (6): GATA3, HAND2, ISL1, MYCN, PHOX2B, TBX2
